Source: Rummagene, which extracts columns of genes from supplementary tables. Genes are given as human symbols even where the study used another organism, and not in the table's order.

Genes (20): CXCR4, CYLD, FGF11, IFITM1, IFNGR2, IKBKB, IL12B, IRF5, LCK, LTB4R, NDRG1, NFATC1, NUDT6, PIK3CD, PLTP, SEMA4B, SRC, THRA, TNFRSF9, TPT1
Column: 49-1-E45.nxml-Table_2-RefGene

Paper: PMC10890792
